Paper: PMC13754890
Source: Rummagene, which extracts columns of genes from supplementary tables. Genes are given as human symbols even where the study used another organism, and not in the table's order.

Column: 41467_2026_78447_MOESM4_ESM.xlsx-Supplementary_Figure_39-Supplementary_Figure_39
Genes (19): ANGPTL2 ASPN COL1A1 COL1A2 COL3A1 COL6A1 CXCL14 FCGBP HTRA3 IGFBP3 IGFBP5 LGALS1 LUM MMP2 MUC2 PHGR1 SPARC TAGLN TNC
